Gene lists read by software from the paper's tables and supplementary files (Rummagene). Names were converted to human gene symbols, whatever the organism studied; row order is not kept.

Genes (14): ARCN1 CFTR FUCA2 FUT2 FUT4 FUT8 NEU1 NEU3 OGT PAH ST3GAL3 ST3GAL4 ST3GAL6 ST6GAL1
Column: fimmu-14-1168023.nxml--CRDs
Caption: is a major factor for underling the aberrant glycosylation patterns observed in these diseases. **Table 1**  Altered glycoenzymes and the corresponding changes in CRDsCOPDST6GAL1AsthmaST3GAL3NEU1CFSTsIPFFUT8OGTNEU3PAHnon-CF bronchiectasisNSCLCFUT2FUT4ST3GAL6ST6GALNAc1ST3GAL4FUCA2SCLCLung cancer

Paper: PMC10225578
